Paper: PMC3659045
Source: Rummagene, which extracts columns of genes from supplementary tables. Genes are given as human symbols even where the study used another organism, and not in the table's order.

Column: pone.0063360.pdf-1-Gene
Genes (8): CCR5, TNF, IL6, CCL3, CCR2, CCL2, IL10, HPRT1
